Source: Rummagene, which extracts columns of genes from supplementary tables. Genes are given as human symbols even where the study used another organism, and not in the table's order.

Genes (12): ALCAM ANPEP CD24 CD44 CD80 CD86 CD9 ITGB1 MCAM PTPRC THY1 VCAM1
Column: 13287_2025_Article_4705.nxml-Table_2-Marker

Paper: PMC12595713
